Paper: PMC11281405
Gene lists read by software from the paper's tables and supplementary files (Rummagene). Names were converted to human gene symbols, whatever the organism studied; row order is not kept.

Column: viruses-16-01012.nxml-Table_1-Gene
Genes (5): IFNG, IL4, IL6, IL2, TNF
